Paper: PMC9260210
Source: Rummagene, which extracts columns of genes from supplementary tables. Genes are given as human symbols even where the study used another organism, and not in the table's order.

Column: EMMM-14-e15203-s007.xlsx-Dataset_EV4-TF_NAME
Caption: identified members of the YY and ETS families as the most highly enriched (Dataset **EV4**)  Dataset EV4  Click here for additional data file
Genes (406): ALX3, ASCL1, ATF4, ATF7, BACH2, BARHL2, BARX1, BATF3, BCL6B, BHLHE22, BHLHE23, BHLHE40, BHLHE41, BSX, CDX1, CDX2, CEBPA, CEBPB, CEBPD, CEBPE, CEBPG, CENPB, CLOCK, CREB1, CREB3, CREB3L1, CTCF, CTCFL, CUX1, CUX2, DBP, DLX6, DMRT3, DUX4, DUXA, E2F1, E2F2, E2F3, E2F4, E2F6, E2F7, E2F8, EBF1, EGR1, EGR2, EGR3, EGR4, EHF, ELF1, ELF3, ELF4, ELF5, ELK1, ELK3, ELK4, EMX1, EMX2, EN1, EN2, EOMES, ERF, ERG, ESR1, ESR2, ESRRB, ESX1, ETS1, ETV1, ETV2, ETV3, ETV4, ETV5, ETV6, EVX1, EVX2, FEV, FIGLA, FLI1, FOS, FOSL1, FOSL2, FOXA1, FOXB1, FOXC1, FOXC2, FOXD1, FOXD2, FOXF2, FOXG1, FOXH1, FOXI1, FOXK1, FOXK2, FOXL1, FOXO3, FOXO4, FOXO6, FOXP1, FOXP2, FOXP3, GATA2, GATA3, GATA5, GATA6, GBX1, GBX2, GCM1, GCM2, GLI2, GLIS1, GLIS2, GLIS3, GMEB2, GRHL1, GRHL2, GSC, GSC2, GSX1, GSX2, HES5, HES7, HESX1, HEY1, HEY2, HIC2, HIF1A, HINFP, HLF, HLTF, HMBOX1, HNF1A, HNF1B, HNF4G, HOXA10, HOXA13, HOXA2, HOXA5, HOXB13, HOXB2, HOXB3, HOXC10, HOXC11, HOXC12, HOXC13, HOXD11, HOXD12, HOXD13, HSF1, HSF2, HSF4, ID4, INSM1, IRF1, IRF2, IRF3, IRF4, IRF5, IRF7, IRF8, IRF9, ISL2, ISX, JDP2, JUN, JUNB, JUND, KLF13, KLF14, KLF16, KLF4, KLF5, KLF9, LBX1, LBX2, LEF1, LHX2, LHX6, LHX9, LIN54, LMX1A, LMX1B, MAFF, MAFG, MAFK, MAX, MEF2A, MEF2B, MEF2C, MEF2D, MEIS1, MEIS2, MEIS3, MEOX1, MEOX2, MGA, MITF, MIXL1, MLX, MLXIPL, MNT, MNX1, MSC, MSX1, MSX2, MTF1, MXI1, MYB, MYBL1, MYBL2, MYC, MYCN, MYF6, MZF1, NEUROD1, NEUROD2, NEUROG2, NFAT5, NFATC1, NFATC2, NFATC3, NFE2, NFIA, NFIC, NFIL3, NFIX, NFKB1, NFKB2, NFYA, NFYB, NHLH1, NKX2-3, NKX2-8, NKX3-2, NKX6-1, NKX6-2, NOTO, NR1H4, NR2C2, NR2F1, NR2F2, NR3C1, NR3C2, NR4A1, NR4A2, NRF1, NRL, OLIG1, OLIG2, OLIG3, ONECUT1, ONECUT2, ONECUT3, OTX1, OTX2, PAX1, PAX3, PAX4, PAX5, PAX7, PAX9, PBX1, PBX2, PBX3, PDX1, PHOX2A, PITX3, PKNOX1, PKNOX2, PLAG1, POU1F1, POU2F1, POU2F2, POU3F1, POU3F2, POU3F3, POU3F4, POU4F1, POU4F2, POU4F3, POU5F1, POU5F1B, POU6F1, POU6F2, PPARG, PRDM1, PROP1, PROX1, PRRX1, RARA, RAX, RAX2, RBPJ, REL, RELA, RELB, REST, RFX2, RFX3, RFX4, RFX5, RHOXF1, RORA, RORB, RORC, RREB1, RUNX1, RUNX2, RUNX3, RXRB, RXRG, SCRT1, SCRT2, SHOX, SIX1, SIX2, SMAD3, SNAI2, SOX10, SOX13, SOX15, SOX21, SOX4, SOX8, SOX9, SP1, SP2, SP3, SP4, SP8, SPDEF, SPI1, SPIB, SPIC, SREBF1, SREBF2, SRF, SRY, STAT1, STAT3, TBP, TBR1, TBX1, TBX15, TBX19, TBX2, TBX20, TBX21, TBX4, TBX5, TBXT, TCF3, TCF4, TCF7L1, TCF7L2, TEAD1, TEAD2, TEAD3, TEAD4, TEF, TFAP2A, TFAP2B, TFAP2C, TFAP4, TFCP2, TFDP1, TFE3, TFEB, TFEC, TGIF1, TGIF2, THAP1, TP53, TP63, TP73, TWIST1, UNCX, USF1, USF2, VAX1, VAX2, VDR, VENTX, VSX1, VSX2, XBP1, YY1, YY2, ZBED1, ZBTB18, ZBTB33, ZBTB7A, ZBTB7B, ZBTB7C, ZEB1, ZIC1, ZIC3, ZIC4, ZNF143, ZNF24, ZNF263, ZNF282, ZNF354C, ZNF384, ZNF410, ZNF740, ZSCAN4
